Paper: PMC8219694
Gene lists read by software from the paper's tables and supplementary files (Rummagene). Names were converted to human gene symbols, whatever the organism studied; row order is not kept.

Column: 41467_2021_23904_MOESM5_ESM.xlsx-JASPAR-Supplementary_Data_2_Transcription_factors_binding_site_prediction_in_LINC00842_promoter_JASPAR_database
Caption: Since high glucose apparently enhances LINC0084**2**  Supplementary Data 2
Genes (284): ELK4, ETV4, CLOCK, BSX, FOXA1, CDX1, KLF16, MAFK, PAX5, ETV3, ZNF143, GSC2, VAX1, JUNB, TCF4, LHX9, ISL2, RAX, FLI1, PDX1, LMX1A, SCRT2, HEY1, CTCF, BHLHE40, ZNF263, EMX2, POU2F1, NKX2-3, POU3F4, SHOX, POU1F1, NFIA, NFKB2, NKX3-2, FOSL1, GSX2, TP73, PAX4, CDX2, TBX15, ZEB1, LBX2, ZIC1, RUNX3, BARX1, NEUROG2, EN1, SNAI2, CEBPE, PAX1, MGA, HOXA5, HOXC12, RUNX2, JUN, BHLHE22, ESX1, SOX9, DLX6, MEIS3, SP2, FOXI1, NR3C2, TEAD1, MEF2A, RORA, EGR1, POU3F2, EBF1, FOXO3, FOS, SPIB, TCF7L2, ZBTB18, ALX3, SP8, FOXO4, FEV, NKX6-2, VSX1, MZF1, GCM1, CREB1, MEIS1, MEF2C, GLI2, ELF1, HLF, VENTX, NKX2-8, NKX6-1, RFX3, TFE3, RAX2, E2F6, SP1, RELA, TCF3, HOXC10, NR2C2, POU5F1B, EMX1, CREB3, EOMES, NOTO, FOXG1, VSX2, HINFP, KLF14, ETV6, HOXD13, BHLHE41, NFIX, INSM1, POU3F3, ZNF354C, FOXL1, PAX3, ZBTB7B, HES7, FOXD2, OLIG3, EGR2, RFX4, PAX7, PRDM1, ETV1, BARHL2, PRRX1, TEAD4, OTX1, FOXD1, FIGLA, CEBPB, KLF5, HOXC13, HOXB2, HOXC11, FOXH1, FOXO6, RXRG, TEAD3, MNX1, ETV5, TBX5, GCM2, TFAP4, HIC2, HOXA13, NFE2, NRF1, TBR1, STAT3, FOXF2, PLAG1, EVX2, MSX1, UNCX, SRY, HOXA10, NHLH1, SP4, SP3, NR2F1, REL, LHX2, VAX2, CENPB, NFYB, HMBOX1, ELF5, NRL, TFAP2C, ESR2, MIXL1, ERG, REST, XBP1, NR4A2, IRF2, MEIS2, HSF4, USF1, USF2, RHOXF1, GATA5, TBX2, PITX3, ERF, HNF4G, HOXD12, HOXB13, MAFF, FOXP3, TFEB, HSF1, E2F4, LEF1, EGR4, NEUROD2, SPDEF, MEF2D, NFATC2, HES5, TBX1, ETV2, CEBPG, GBX1, GBX2, LBX1, STAT1, ELK1, HOXD11, DMRT3, HEY2, JDP2, SREBF1, TP53, POU3F1, GATA3, MAX, MNT, EN2, TFCP2, ZIC3, FOXC1, HOXA2, POU2F2, CUX1, TBX21, GSC, MSX2, SREBF2, NFATC3, FOXB1, MSC, E2F1, ZBTB33, TFAP2A, GSX1, JUND, ZNF740, ZIC4, HOXB3, FOSL2, ID4, HESX1, MEOX2, HNF1A, FOXP2, ZBTB7C, TBX4, GMEB2, EVX1, SCRT1, TFAP2B, TFEC, TBX20, FOXP1, ATF4, GATA2, ETS1, SOX10, OTX2, ELK3, CEBPA, MYF6, MEF2B, NR3C1, NFIC, YY1, THAP1, SPIC, FOXC2, ESRRB, LMX1B, ISX, NFYA, GLIS2, PROP1, CEBPD, MEOX1, LHX6

Column: 41467_2021_23904_MOESM5_ESM.xlsx-AnimalTFDB-Supplementary_Data_2_Transcription_factors_binding_site_prediction_in_LINC00842_promoter_AnimalTFDB_database
Caption: Since high glucose apparently enhances LINC0084**2**  Supplementary Data 2
Genes (513): ZBTB17, ZIC1, INSM1, CDK8, ZIC2, STAT5B, PURA, FOSL2, SF1, HOXD10, PPARA, USF1, BRD2, HEY2, PIAS1, HES1, OGT, CDK7, HIC1, ASCL2, GATA6, IKZF1, BRCA1, HAND1, CTCF, MAFA, AR, SP5, TBL1XR1, POU5F1, ZBTB3, SALL4, FOXP3, THRA, KLF8, KMT2A, PRKDC, WT1, E2F2, ZFY, TTF2, EPOP, IKZF4, MBD2, STAT1, PATZ1, SPI1, NIPBL, ETS2, ZIC5, SETDB1, ATF3, BMI1, BPTF, GTF2B, PRDM14, TBX3, HES4, CTCFL, HES5, MBD3, MAX, ZNF75A, SMARCC1, NR2C2, ZNF274, ZNF219, TFAP2C, TEF, CPEB1, IRF6, CHD1, ATF4, ZFP42, GTF3C2, ZNF740, ATOH8, HNF4G, NEUROG3, EP300, E2F1, RBL2, NFYA, CEBPA, THRB, MXI1, MYB, KLF7, NR3C2, FOS, KAT5, PAX6, JUNB, KDM1A, EHF, RELA, MEF2A, ENO1, SCRT2, MZF1, SMC1A, SMC3, PLAGL1, TLX1, IRX4, SUPT20H, HDAC1, HIF1A, YY1, TEAD1, MYF6, SIRT6, MEIS1, ZBTB10, BCOR, TAL1, ATF1, BARX2, FLI1, CBFB, HLX, ZC3H8, RELB, ZIC3, HOXD12, IRF8, SUMO1, IRF1, TBL1X, JUN, NFYB, CASP8AP2, NFKB2, BCL6, ZNF281, GATA2, SP7, CEBPB, NCOR1, GTF3A, ERMAP, TCF3, NR4A3, POLR2A, NFYC, SCRT1, SNAI2, MAFF, MTA3, NRIP1, SMAD1, FOXA1, ZNF202, NF1, ELSPBP1, CCNT2, FOXP1, ETS1, FOXG1, HES2, RXRB, FEZF1, PLAG1, RAC3, TFAP4, STAT2, ZFX, STAG1, HIRA, ELF3, GATA1, SMAD3, SREBF2, TAF3, ZBTB7B, NRF1, RFX2, NFIA, PITX1, GABPA, REPIN1, PCGF2, RFX3, NR5A2, CHD7, TFCP2, ARNT2, KLF1, NR4A1, ELL2, SMARCC2, KLF4, ZBTB33, TFAP2D, GATA5, ARID3A, EWSR1, HOXA1, PPARG, ZBED6, CIC, KLF11, HOXA9, PBX3, RARG, MED1, TFAP2A, CLOCK, GRHL2, RARB, RCOR1, PPARGC1A, EZH1, TBP, RB1, SMAD4, BATF, GATA4, CENPA, EGR2, NKX2-1, ZNF143, CTF1, TTF1, RNF2, NCOR2, ZNF280D, KLF15, FOSB, TFAP2E, TET1, HSF2, STAT4, ZNF350, FOXI1, ICE2, NKX2-8, ESRRG, ZNF92, HMBOX1, TOP1, MECP2, SOX17, BCL3, PAX2, MAZ, THAP12, ASCL1, MYOD1, NFAT5, L3MBTL2, MAF, PTF1A, HIVEP1, ORC1, USF2, SAP30, NR5A1, KLF9, SP3, ATF5, SREBF1, AIRE, PRDM4, PAX5, TCF4, RBCK1, RUNX1T1, SPIB, TBXT, YBX1, THAP11, BCL11A, SPDEF, SP4, FOXK1, TFDP1, JMJD6, STAT5A, ZNF263, NFIX, HMGN3, TRIM24, PRAME, GLIS2, HES7, KLF5, RBPJ, THAP1, MYBL2, ESRRA, KAT2B, MYC, NR2C1, QRSL1, GLI2, HMGA1, MYH11, FOXM1, CDK9, ESRRB, RUNX1, ETV4, CEBPD, REL, RXRA, GLYR1, HOMEZ, XBP1, PBX1, FOXJ3, ESR1, GTF2I, E2F8, GATA3, NFATC4, FOXA2, PALB2, NR3C1, GUCY2D, PPARD, FOXC2, RFX5, RREB1, ICE1, MAFG, ERG, TP53, KDM5A, HDAC6, ZNF691, NR2F6, ETV3, BACH1, BRD7, TFAP2B, RUNX2, SIX5, NPAT, UBTF, MAFK, VDR, CBX4, RUNX3, POLR3A, E2F3, CDX2, EGR4, TBX21, LYL1, NKX2-2, TCF7L2, FERD3L, ZNF711, ARNT, SP2, CTBP2, TBX5, DBP, SRC, TBX20, KDM5B, TP73, TEAD2, ZBTB7A, CREBBP, BTAF1, ZNF148, TCF12, GMEB2, GLIS1, ZNF76, NR2F2, EZH2, KDM4A, LTF, KLF13, EGR1, LMO2, MLXIPL, BRD3, SNAI1, ETV7, SIN3A, ZMIZ1, TRIM63, RARA, PHF8, PGR, BHLHE41, NR2F1, HCFC1, ZNF384, NFIC, HOXC13, NKX3-1, TFEB, TP63, PKNOX1, MAFB, ZBTB6, ZNF217, IRF2, NR1D1, ETV5, POU2F1, NHLH2, PML, TEAD3, KLF3, MEF2C, KLF6, HOXA6, ID2, BHLHE40, HOXA13, BARHL1, MRE11, SMARCA4, BACH2, CIITA, ATF6, MITF, ZEB1, E2F7, HSF1, NHLH1, BRD4, ELF5, PEBP1, ELK1, IRF3, HIC2, NR4A2, HIVEP2, SUMO2, TCF21, RAD21, GCM2, FOXO3, TRIM28, NEUROD1, EOMES, PRDM1, ZKSCAN4, SRF, NR0B1, CREB1, EPAS1, HOXD13, NR1H4, LHX2, HOXB13, TGIF1, HNF4A, CTNNB1, MESP1, JUND, STAT3, MTF1, OTX2, FOSL1, ESR2, SUZ12, LMNB1, TCF7, DDIT3, ZNF250, VEZF1, SOAT1, TCF7L1, ZKSCAN1, SOX2, RXRG, TAF1, TBX15, NR6A1, MED12, E2F4, GCM1, YBX2, HAND2, REST, CBX1, STAT6, IRF4, NKX3-2, EBF1, ZSCAN10, FOXP2, E2F6, CBX3, TFE3, KMT2B, FOXO4, SP1, ATF2, RORC, IRF5, ARRB1, NANOG, PAX9, DDX5, NFE2, SMARCB1, ELK3, ELF1, HEY1, ETV1, HDAC2, TEAD4, TWIST1, NOTCH1
